Paper: PMC12192901
Source: Rummagene, which extracts columns of genes from supplementary tables. Genes are given as human symbols even where the study used another organism, and not in the table's order.

Column: ijms-26-05899.nxml-Table_1-Unnamed_1
Genes (45): ADCY8, ANGPT1, APOA2, APOA4, ATG12, ATP1B1, B2M, BCL6, BLNK, CCL8, CD163, CD27, CD46, CTSH, CXCL13, CXCL2, FYN, GRB7, HAMP, HERC6, HSP90AA1, IFI44L, IL10RB, IL5, ISG15, JAK3, KNG1, LBP, LITAF, LYZ, MADCAM1, MAP2K6, MAPK14, MAPKAPK3, MYD88, OAS1, PDE4B, PLCG1, PRKD1, RIGI, S100A9, SH2D1A, SUGT1, VSIG4, ZC3HAV1

Column: ijms-26-05899.nxml-Table_2-Unnamed_1
Genes (28): APOA2, B2M, CSF2RB, EPRS1, GBP1, HSD3B1, IFNGR1, IGF1, IGFBP2, IL5, INSR, ISG15, JAK3, KRT18, LEPR, MAOB, MT2A, MYD88, OAS1, PAM, PLCG1, SEC61A1, SERPINE1, SP100, STC1, TAT, UGT1A6, USP18

Column: ijms-26-05899.nxml-Table_3-Unnamed_1
Genes (46): ANGPT1, ANGPTL4, ANKRD13C, BCL6, BIRC3, BTG1, CCK, CD27, CTSH, CXCL13, DAD1, DFFA, EAF2, EEF1E1, FYN, G2E3, HIGD2A, HRG, HSPE1, HSPH1, IFI27, IGF1, IGFBP3, JAK3, KLF11, KNG1, KRT18, MAP2K6, MYD88, NME1, PPARGC1A, PPIF, PRNP, PSMB9, PSME2, RGCC, SERPINE1, SKIL, SOD2, SORT1, SP100, TERF1, THY1, TOP2A, VEGFB, VIL1
